Paper: PMC8301408
Gene lists read by software from the paper's tables and supplementary files (Rummagene). Names were converted to human gene symbols, whatever the organism studied; row order is not kept.

Column: biomedicines-09-00770.nxml--Enzyme_s
Genes (6): MGAT5, OGT, ST3GAL2, B3GALT5, B3GALT4, ST6GAL1
